Paper: PMC6256348
Gene lists read by software from the paper's tables and supplementary files (Rummagene). Names were converted to human gene symbols, whatever the organism studied; row order is not kept.

Column: ac8b03205_si_002.xlsx-S7_-_Component_1_Rho_Matrix-Unnamed_1; ac8b03205_si_002.xlsx-S8_-_Component_1_P-value_Matrix-Unnamed_1
Caption: ac8b03205_si_002.xlsx
Genes (107): DGKQ, MSI2, HECTD1, TRIT1, PCNT, PTPRC, TARP, BBX, CEP290, PICALM, MAPK8, TIA1, MOGS, ALDH1A3, ATP6V1G1, LIPT1, FER, MME, NXF1, PAIP2, CD300LG, CYP17A1, PNKD, OR2C1, ANXA13, CACYBP, ZNF835, UCN2, TCEAL3, NPAS2, DAG1, RNF123, RABGAP1L, INPP5B, ITGA4, RNF213, ADRA1D, BZW1, LIN37, EZR, ACAA1, CYB5R5, SHC1, CX3CL1, NR0B2, PABPN1, AP1G2, CHMP4B, SMC2, PAIP1, MTMR10, FYRD1, LRRC74A, CNTN4, TBX21, PPP2R5A, HOXD9, RTCA, SMIM12, NDUFV1, ARPC2, ARPC5L, PPM1K, ESPN, TMEM129, SAMSN1, ID2, SCNN1G, TNS1, ANAPC15, TAF11, RAB27A, TRMU, DBI, DESI2, ALX4, SPTBN4, PHLDA2, QTMAN, REM1, GLRX5, FGF18, PELI2, VEGFB, TSPEAR, CNOT6L, DAGLA, UGT3A1, GLTP, RAP1B, HOXA13, LZTS2, MTCH1, C3orf52, HTR1B, GDF5, ZNF516, HS3ST1, FBXL6, PDZD4, ERLEC1, EPHA10, GZMB, ITIH6, OLAH, CCNY, MIER1
